Source: Rummagene, which extracts columns of genes from supplementary tables. Genes are given as human symbols even where the study used another organism, and not in the table's order.

Genes (6): TFAP2C, MECP2, TRPS1, RARG, SMAD1, CD36
Column: ijms-23-09899.nxml--Gene
Caption: was used for each reaction. The sequences of gene-specific primers used are listed in **Table 1**  Sequences of gene-specific primers used in this studyMECP2TFAP2CRARGTRPS1SMAD1CD36

Paper: PMC9456469
